Paper: PMC9983246
Source: Rummagene, which extracts columns of genes from supplementary tables. Genes are given as human symbols even where the study used another organism, and not in the table's order.

Column: 40478_2023_Article_1532.nxml--Gene
Caption: of the 64 individuals, which included four germline and 35 somatic variants (Tables 1, **2**)  Somatic and germline variants in FCD type I and III, HME, and the other pathological types in this studyValidationAKT3BRAFSLC35A2MAP2K1PTPN11MTORTSC1–NPRL3PIK3CA
Genes (9): MAP2K1, AKT3, MTOR, BRAF, SLC35A2, PIK3CA, PTPN11, NPRL3, TSC1
